Gene lists read by software from the paper's tables and supplementary files (Rummagene). Names were converted to human gene symbols, whatever the organism studied; row order is not kept.

Genes (821): ABCB1, ABHD5, ABLIM1, ACAA2, ACAT2, ACOT13, ACP5, ACVR1, ACYP1, ADD3, ADRB2, ADRM1, ADTRP, AGFG1, AHCY, AHR, AHSA1, AIFM1, AIM2, AK1, AKIP1, AKR1A1, AMT, AMY1A, AMY2A, AMY2B, ANKRD11, ANLN, ANTXR2, ANXA1, AOAH, APOBEC3B, AREG, ARHGAP4, ARHGEF18, ARHGEF3, ARL3, ARL4A, ARL4C, ARPC1B, ARRDC2, ASPM, ATAD2, ATF7IP2, ATG4C, ATIC, ATM, ATP1B3, ATP5F1A, ATP5F1C, ATP5IF1, ATP5MC1, ATP5MC3, ATP5PF, ATP6V1C1, ATP6V1G1, ATXN3, AURKA, AVEN, B3GALT6, B4GALT2, BACH1, BAG2, BARD1, BATF, BBC3, BBS2, BCCIP, BCL11B, BCL2A1, BIN1, BIRC3, BLM, BLVRA, BOP1, BRCA1, BSPRY, BTG1, BTG2, BTG3, BTN3A2, BUB1, BYSL, C5orf15, C9orf40, CABLES1, CALM2, CAPN2, CAPRIN2, CAPS, CASP1, CASP3, CASP6, CBR3, CBX3, CCDC50, CCL20, CCL3, CCL4, CCL5, CCNA2, CCNB1, CCNB2, CCR5, CCT3, CCT4, CCT5, CCT6A, CCT6B, CD244, CD248, CD3G, CD44, CD52, CD53, CD69, CD8A, CD8B, CD96, CDC123, CDC20, CDC45, CDC6, CDC7, CDCA5, CDCA7, CDCA8, CDK2AP1, CDK4, CDK7, CDKN3, CEMIP2, CENPF, CENPM, CENPQ, CEP43, CEP55, CETN3, CHAF1B, CHCHD4, CHEK1, CHRNB1, CHSY1, CISH, CITED4, CKLF, CKS1B, CKS2, CLK1, CLTC, CNN2, CNPY2, COG4, CORT, COX17, COX5A, CPM, CPSF3, CREM, CRIP1, CRY2, CSE1L, CSF2, CSNK2A2, CSRNP1, CTNNAL1, CTPS1, CXCL10, CXCL9, CXCR4, CYB561, CYC1, CYTH1, CYTH4, DAZAP2, DBI, DBN1, DCLRE1A, DDX18, DDX3X, DDX3Y, DECR1, DEF6, DGKD, DHCR24, DHRSX, DLGAP5, DNAJC12, DNAJC9, DONSON, DPEP2, DSN1, DTYMK, DUSP1, DUSP5, DUSP8, E2F1, EAF2, EBNA1BP2, EBP, ECHS1, EDARADD, EED, EFCAB11, EGR1, EGR2, EGR4, EIF2S1, EIF2S2, EIF3J, EIF4A2, EIF5B, ELAVL1, ELL2, ELOC, EMILIN2, EML4, ENO1, EPC1, ERBIN, ERH, ETF1, ETFA, ETFB, EVI2B, EXO1, EXOC2, EXOSC3, EXOSC8, EZR, F11R, F5, FABP5, FAH, FAM78A, FANCA, FANCE, FARSA, FASLG, FBP1, FBXO17, FBXO5, FCGBP, FDPS, FEM1B, FEN1, FGF9, FGR, FH, FHOD1, FKBP1A, FLI1, FOCAD, FOS, FOSB, FUBP1, FUT8, FYB1, GAB3, GABARAPL1, GABPB2, GADD45A, GAL, GALE, GAPDH, GARRE1, GART, GBE1, GBP1, GBP2, GBP4, GCSH, GEM, GEMIN4, GEMIN6, GFOD1, GGCT, GGH, GLIPR1, GLIPR2, GLRX, GLRX2, GLRX3, GMNN, GNG8, GOLIM4, GPR183, GPT2, GPX1, GSDME, GSTO1, GSTP1, GTF2F2, GTPBP4, GTSE1, GZMA, GZMB, GZMK, H1-2, H1-4, H2AC11, H2AC16, H2AC18, H2AC20, H2AC4, H2AC8, H2AX, H2AZ1, H2BC11, H2BC12L, H2BC14, H2BC15, H2BC3, H2BC5, H4C13, H4C14, H4C2, H4C3, H4C6, H4C8, H4C9, HAT1, HBP1, HCCS, HECA, HERC1, HIVEP2, HLA-DPB1, HMGB1, HMGB2, HMGN2, HMGN3, HMGN5, HMMR, HOMER1, HPRT1, HSBP1, HSP90AA1, HSP90AB1, HSPA8, HSPD1, HSPE1, IARS1, ICAM1, ICAM3, ICMT, IDH1, IDH2, IDS, IER2, IER3, IER5, IFNG, IFRD1, IFRD2, IL2, IL23A, IL2RA, IL7R, INCENP, ING2, INPP1, INPP5D, IRF1, IRF4, IRF8, ISG20, ITGA6, ITGB2, ITGB3BP, ITSN2, JPT2, JUNB, JUND, KAT6A, KCNMB1, KCNQ1, KCTD12, KDM3A, KIF15, KIF22, KLF10, KLF12, KLF2, KLF6, KLRB1, KLRC1, KLRC2, KLRC4, KLRD1, KLRG1, KMT2E, KPNA2, LACTB2, LAG3, LCOR, LDHA, LGALS1, LIG1, LMNA, LMNB1, LRP8, LRRC20, LSP1, LTB, LTBP3, LTBP4, LTK, LYPLAL1, MAD2L1, MAF, MAL, MALSU1, MAN1C1, MAP4K4, MAPRE2, MAT2A, MBNL1, MCM2, MCM3, MCM4, MCM5, MCM6, MCM7, MCTS1, MCUR1, MDH2, MELK, MGAT4A, MKI67, MKNK1, MKRN1, MMD, MNT, MPP1, MPZL1, MRPL12, MRPL13, MRPL17, MRPL19, MRPL22, MRPL23, MRPL24, MRPL27, MRPL33, MRPL36, MRPL39, MRPL45, MRPL48, MRPL50, MRPL51, MRPS10, MRPS15, MRPS16, MRPS17, MRPS18C, MRPS28, MRPS31, MRPS7, MRTO4, MSL3, MT-ND2, MT-ND6, MTCH2, MTFR2, MTHFD1, MTHFD2, MTMR2, MTX2, MYB, MYBBP1A, MYBL2, MYC, MYLIP, MYO1F, NAMPT, NANS, NAP1L1, NARS1, NASP, NCAPH, NCBP1, NCBP2, NDC80, NDRG1, NDUFA7, NDUFV2, NEFH, NELL2, NET1, NFE2L2, NFE2L3, NFKBIA, NFU1, NHP2, NKTR, NME2, NMRK1, NOSIP, NPTX1, NQO2, NR3C2, NR4A1, NR4A2, NR4A3, NSMCE3, NUCB2, NUCLEOLIN, NUDT1, NUDT21, NUF2, NUP37, NXF1, OAZ1, OSER1, PA2G4, PAK1IP1, PAN2, PARK7, PARP1, PBX4, PCDH12, PCNA, PCSK5, PCTP, PDAP1, PDCD5, PDE4D, PDE7A, PDHA1, PDIA6, PDXK, PELO, PER1, PER2, PFDN4, PFDN5, PFDN6, PFKM, PGAM1, PGM3, PHGDH, PIM2, PITPNC1, PKIA, PLAGL2, PLEK, PLEKHA1, PLEKHB2, PLK2, PLSCR1, PMM2, PNISR, PNPT1, PNRC1, POLD1, POLR3K, POMP, PON2, POP4, POU5F1, PPID, PPIL1, PPP1R15A, PPRC1, PRDX1, PRDX3, PRDX4, PRDX5, PRG4, PRMT1, PRMT5, PRNP, PRRX2, PSAT1, PSMA1, PSMA2, PSMA3, PSMA4, PSMA5, PSMA6, PSMA7, PSMB2, PSMB3, PSMB4, PSMB8, PSMC2, PSMC4, PSMC6, PSMD1, PSMD12, PSMD14, PSMD7, PSME2, PSMG1, PTGIR, PTPN22, PTPN4, PTPRC, PTTG1, PTTG2, PWP2, PXMP2, PYCR1, QDPR, RAB13, RAB9A, RACGAP1, RAD18, RAD51, RAD54L, RANBP1, RAPGEF6, RARS1, RASGRP2, RASSF7, RBBP8, RCAN1, RCC1, RCN1, RECQL4, RFC2, RFC4, RFC5, RGS1, RGS2, RIOK2, RMND1, RNASET2, RNF135, RNF139, RNF149, RNF44, RNPEP, RORA, RPA3, RPF2, RRM1, RRM2, RRM2B, RUVBL1, RUVBL2, S100A4, S1PR4, SAMHD1, SAMSN1, SAP30, SAT2, SATB1, SBDS, SCARB1, SCO2, SCPEP1, SDCBP, SEC31B, SEC61B, SELL, SEPHS1, SERF1B, SERPINB1, SERTAD1, SFPQ, SFXN1, SGSH, SH3YL1, SHMT1, SHMT2, SIRT7, SKA3, SLA, SLAMF7, SLBP, SLC16A5, SLC19A2, SLC25A12, SLC25A5, SLC26A11, SLC27A3, SLC29A1, SLC2A4RG, SLC43A3, SLCO4A1, SMC2, SMPD3, SMS, SNRNP25, SNRPD1, SNRPD3, SNRPE, SNRPG, SNX1, SNX9, SOAT2, SOD1, SORD, SORL1, SPAG5, SPARCL1, SPG7, SPINK2, SPON2, SPTSSA, SQLE, SQOR, SREBF1, SRM, SRPK1, SRPRB, STAT1, STIP1, STK17B, STMN1, STMN3, STOML2, STX1A, SULT1A3, SUSD3, SYNE1, SYTL2, TACC3, TAGAP, TALDO1, TAMALIN, TAP1, TARS1, TBCC, TBCE, TBK1, TBX21, TBXA2R, TC2N, TCF7, TDG, TFB1M, TFRC, TGDS, TGFBR2, THEMIS2, TIMELESS, TIMM13, TIMM8B, TIPARP, TK1, TMC6, TMEM259, TNF, TNFAIP1, TNFAIP3, TNFAIP8, TNFRSF1B, TNFRSF8, TNFRSF9, TNFSF4, TOB1, TOMM40, TOP2A, TPD52, TPX2, TRIB2, TRIB3, TRIT1, TRPV2, TSC22D3, TSEN15, TSFM, TSPAN32, TSPO, TSPYL4, TTK, TUBB, TXK, TXN, TXNDC17, TXNIP, TYMS, UBA7, UBD, UBE2C, UCHL3, UHRF1, UMPS, UNG, UQCC2, UROD, USP1, USP13, USP3, UTP14A, VAV1, VDAC1, VDR, VIM, VNN2, WDHD1, WDR3, WDR4, WNT10B, WSB2, WTAP, XCL1, XCL2, YBX3, YWHAH, YWHAQ, ZBED2, ZBP1, ZBTB4, ZC3H8, ZFP36, ZFP36L1, ZFP36L2, ZGPAT, ZNF165, ZNF239, ZNF267, ZNF331, ZNF394, ZNF548, ZNF587, ZNF593, ZWINT
Column: 1471-2164-9-225-S6.xls-f_s_1c_HCL-Unnamed_0
Caption: of <1% identified 3793 genes with statistically significant expression changes in the CD3+ population, 14**6**  Additional file 6Complete list of the 1258 significant genes in T-cell activation of CD8+ cells in three independent biological experiments, E7–E9. Color denotes degree of differential expression compared to 0 hour (saturated red = 3-fold upregulation, saturated green = 3-fold down-regulation, black = unchanged, gray = no data available)  Click here for file

Genes (951): AARS1, ABHD5, ABLIM1, ACAA2, ACAT2, ACBD6, ACOT13, ACOX3, ACP5, ACYP1, ADD3, ADGRG1, ADK, ADO, AGFG1, AGMAT, AHCY, AHR, AIF1, AIFM1, AIM2, AK1, AKIP1, AKR1A1, AKR7A2, ALAS1, ALMS1, ALOX5AP, ALYREF, AMOTL2, AMT, AMY1A, AMY2B, ANAPC1, ANAPC11, ANLN, ANTXR2, ANXA1, AOAH, AP2S1, APBB1IP, APOBEC3B, APRT, AREG, ARG2, ARHGAP9, ARHGDIB, ARHGEF18, ARHGEF3, ARL3, ARL4A, ARL5A, ARL8B, ARPC1B, ARPC5L, ASCC3, ASPM, ATF7IP, ATG4C, ATM, ATOSB, ATOX1, ATP1B3, ATP5F1A, ATP5MC1, ATP5MC3, ATP5MK, ATP5PF, ATP6V1C1, AURKA, B3GALT4, B4GALT2, BAG2, BARD1, BATF, BBC3, BBS2, BCL11B, BCL2A1, BCL2L12, BCL3, BLM, BMS1, BORCS5, BRCA1, BRI3BP, BSPRY, BTG1, BTG2, BTN3A2, BUB1, BYSL, C5orf15, C9orf40, CABLES1, CAPN2, CAPRIN2, CAPS, CASP3, CBR1, CBR3, CBS, CBX3, CCL20, CCL3, CCL4, CCNA2, CCNB1, CCNB2, CCNI, CCT2, CCT3, CCT4, CCT5, CCT6A, CCT6B, CCT7, CD38, CD3G, CD44, CD52, CD69, CD83, CD8A, CD8B, CD96, CDC123, CDC20, CDC45, CDC6, CDCA5, CDCA7, CDCA8, CDK2AP1, CDK4, CDKN3, CEBPG, CEMIP2, CENPF, CENPM, CENPQ, CEP43, CEP55, CETN3, CFP, CHAF1A, CHAF1B, CHCHD2, CHCHD3, CHCHD4, CHEK1, CHEK2, CHI3L2, CHSY1, CHTF18, CISD1, CITED2, CITED4, CKLF, CKS1B, CKS2, CLC, CLDN11, CLDN4, CLDND1, CLK1, CLTC, CNOT9, CNPY2, COASY, CORT, COX16, COX17, COX5A, COX8A, CPM, CREM, CRIP1, CRY1, CRY2, CSE1L, CSF2, CSTF2, CTNNA1, CTNNAL1, CTPS1, CTSB, CXCL10, CXCL11, CXCL8, CXCL9, CXCR4, CYC1, DBI, DBN1, DCLRE1A, DDB2, DDX18, DDX3X, DDX3Y, DDX5, DECR1, DEF6, DGKD, DHRSX, DKC1, DLGAP5, DNAAF2, DNAJA3, DNAJB1, DNAJB9, DNAJC12, DNMT1, DNPH1, DOCK11, DONSON, DPEP2, DPH2, DPP4, DTX3, DTYMK, DUSP1, DYNC2I2, DYRK3, E2F1, E2F5, EBNA1BP2, EBP, EBPL, ECHS1, ECI1, EDARADD, EED, EEF1E1, EFCAB11, EGR1, EGR2, EGR4, EIF2S1, EIF2S2, EIF3J, EIF4A2, EIF4E, EIF4EBP1, EIF4G1, EIF5B, ELAVL1, ELL2, ELOC, EMC2, EMC9, EMILIN2, ENO1, EPC1, EPHA4, EPHX2, EPRS1, ERBIN, ERCC1, ERH, ERLIN1, ESD, ETF1, ETFA, ETFB, EVI2A, EVI2B, EXO1, EXOC2, EXOSC3, EZH2, FABP5, FAF1, FAH, FAM78A, FANCA, FANCE, FANCG, FARSA, FASLG, FBXO17, FBXO34, FBXO5, FBXO6, FCGBP, FDFT1, FDPS, FDX1, FEN1, FGF18, FH, FIBP, FKBP1A, FKBP3, FLI1, FOCAD, FOS, FOSB, FOXO1, FUBP1, FURIN, FUT8, FYB1, GABPB2, GALE, GALK1, GALNT2, GAPDH, GAR1, GARRE1, GART, GATD3, GBA1, GBP1, GBP2, GBP3, GBP4, GCSH, GEM, GEMIN4, GEMIN6, GET1, GFI1, GFOD1, GGH, GLA, GLIPR1, GLIPR2, GLO1, GLRX2, GLRX3, GLUD1, GMNN, GNG5, GOSR2, GPALPP1, GPANK1, GPI, GPR183, GPT2, GPX1, GRPEL1, GRWD1, GSDME, GSTO1, GSTP1, GTF2F2, GTF2H2, GTPBP3, GTPBP4, GTSE1, GZMA, GZMB, GZMH, GZMK, H1-2, H1-4, H2AC11, H2AC12, H2AC16, H2AC18, H2AC20, H2AC25, H2AC4, H2AC8, H2AX, H2AZ1, H2BC14, H2BC15, H2BC17, H2BC26, H2BC3, H2BC5, H2BC9, H3C3, H4C13, H4C2, H4C3, H4C6, H4C8, H4C9, HADH, HARS2, HAT1, HAUS4, HAVCR2, HBP1, HDGF, HEBP1, HECA, HIVEP2, HLA-DPB1, HMGB1, HMGB2, HMGN2, HMMR, HNRNPAB, HOMER1, HPRT1, HSBP1, HSP90AB1, HSPA8, HSPD1, HSPE1, HTRA2, IARS1, ICAM1, ICAM3, ICMT, IDH2, IDS, IER2, IER3, IER5, IFITM1, IFITM2, IFNG, IFRD2, IL12RB2, IL2, IL22, IL23A, IL2RA, IL5, IL7R, IMP3, INCENP, ING2, INPP1, INPP4B, INPP5D, INSIG1, INSIG2, IP6K1, IRF4, IRF8, ISG20, ITGA4, ITGA6, ITGB1, ITGB1BP1, ITGB2, ITGB3BP, JPT2, JUNB, KAT6A, KCNE5, KCNMB1, KCNQ1, KCTD12, KIF15, KIF20A, KIF22, KIF2A, KIF2C, KLF10, KLF12, KLF2, KLF6, KLRB1, KLRC1, KNTC1, KPNA2, LAG3, LAPTM4B, LCMT2, LDHA, LDLR, LGALS1, LIMS3, LMNB1, LRP8, LRRC20, LSM10, LSM2, LSP1, MAD2L1, MAN1C1, MANF, MAP4K4, MAPK6, MAPRE1, MAPRE2, MAT2A, MBD3, MBNL1, MCM2, MCM3, MCM4, MCM5, MCM6, MCM7, MCM8, MCTS1, MCUR1, MDH2, ME3, MEA1, MELK, METTL1, MGAT4A, MIF, MKI67, MORC3, MPG, MPP1, MRGBP, MRPL12, MRPL13, MRPL14, MRPL17, MRPL19, MRPL23, MRPL27, MRPL33, MRPL34, MRPL36, MRPL39, MRPL44, MRPL48, MRPL50, MRPL51, MRPL58, MRPS10, MRPS12, MRPS15, MRPS16, MRPS17, MRPS18A, MRPS25, MRPS27, MRPS33, MRPS7, MRTO4, MSH6, MT-ND2, MTCH2, MTFR2, MTHFD1, MTHFD2, MTMR2, MX2, MYB, MYBBP1A, MYBL2, MYC, MYL6, MYLIP, MYOF, NAMPT, NANS, NAP1L1, NARS1, NASP, NCAPH, NCBP1, NCBP2, NCKIPSD, NCR1, NDC80, NDRG1, NDUFA6, NDUFA7, NDUFAB1, NDUFAF1, NDUFS2, NDUFS6, NEFH, NEK2, NELFE, NELL2, NET1, NETO2, NFE2L2, NFE2L3, NFIL3, NFKBIA, NFS1, NHP2, NKTR, NMB, NME1, NME2, NMRK1, NOC3L, NOP10, NOSIP, NPM3, NPRL3, NPTX1, NQO2, NR4A1, NR4A2, NR4A3, NRIP1, NSDHL, NSMCE3, NT5C, NUCB2, NUCLEOLIN, NUDC, NUDT1, NUDT2, NUDT21, NUF2, NUP37, NUP88, NXF1, OAZ1, OPTN, ORC6, PA2G4, PAFAH1B3, PAK1IP1, PARK7, PARP1, PBX4, PCDH12, PCDHB16, PCNA, PCSK5, PCTP, PDAP1, PDCD1, PDCD5, PDE4D, PDE7A, PDHA1, PDIA6, PDXK, PECAM1, PELI1, PELO, PER2, PFDN2, PFDN4, PFDN6, PFKM, PGAM1, PGD, PHB1, PHF13, PHF5A, PHF6, PHGDH, PHIP, PI16, PIK3R1, PITPNC1, PKIA, PLAGL2, PLCL2, PLEK, PLEKHA1, PLEKHB2, PLK2, PMF1, PNPT1, PNRC1, POLD1, POLR2F, POLR2H, POLR2I, POLR3E, POLR3H, POLR3K, POMP, POP7, POU2AF1, PPAN, PPIF, PPIL1, PPP4R3A, PPRC1, PRC1, PRDX1, PRDX3, PRDX4, PRDX5, PRIM2, PRKCH, PRKDC, PRMT5, PRNP, PSAT1, PSMA1, PSMA2, PSMA3, PSMA4, PSMA5, PSMA7, PSMB2, PSMB3, PSMB6, PSMB8, PSMB9, PSMC1, PSMD1, PSMD11, PSMD12, PSMD14, PSMD2, PSMD4, PSMD8, PSME1, PSME2, PSMG1, PTGER4, PTGIR, PTPN4, PTPRC, PTPRE, PTTG1, PTTG2, PUM3, PXMP2, PYCR1, QDPR, RAB13, RAB35, RAB8B, RAC2, RACGAP1, RAD51, RAD54L, RANBP1, RARS1, RASGRP2, RB1, RBBP8, RBM39, RBMS1, RBX1, RCAN1, RCC1, RCC1L, RCN1, RECQL, RECQL4, RFC2, RFC4, RFC5, RGS1, RGS2, RMND1, RNASET2, RNF139, RNF149, RNF34, RORA, RPF2, RRM1, RRM2, RUVBL1, RUVBL2, S100A10, S100A4, S1PR4, SAMHD1, SAP30, SARS2, SAT1, SAYSD1, SCARB1, SCO1, SDCBP, SDHAF4, SEC31B, SEC61B, SELPLG, SEMA4C, SEPHS1, SERF1B, SERPINB1, SESN2, SFPQ, SFT2D1, SFXN1, SGCB, SGSH, SHMT2, SKA3, SLA, SLAMF7, SLC16A5, SLC19A2, SLC25A12, SLC26A11, SLC27A2, SLC29A1, SLC2A4RG, SLC40A1, SLC43A3, SLCO4A1, SLX9, SMARCA5, SMC2, SMPD3, SMS, SNRNP25, SNRPD1, SNRPD3, SNRPE, SNRPG, SNUPN, SNX9, SOAT2, SORD, SORL1, SP100, SPAG5, SPG7, SPON2, SPTSSA, SQLE, SQOR, SRPK1, SRPRB, SRXN1, STIP1, STK17B, STK38, STK4, STMN1, STMN3, STOML2, STX3, SURF2, SUSD3, SYNE1, SYNE3, SYNPO2L, TAB2, TACC3, TAGAP, TALDO1, TAMALIN, TAP1, TARBP2, TARS1, TBCC, TBK1, TBX21, TBXA2R, TC2N, TCF7, TFAP2B, TFB1M, TFRC, TGDS, TGFBI, THEMIS2, THOP1, TIMELESS, TIMM13, TIMM8B, TIMMDC1, TIPARP, TK1, TKT, TLR8, TMEM14A, TMPO, TNF, TNFAIP3, TNFRSF18, TNFRSF8, TOMM40, TONSL, TOP2A, TOX2, TP53BP2, TP53INP1, TPD52, TPI1, TPX2, TRADD, TRAF3, TRAF4, TRAF5, TRIB2, TRIB3, TRIM7, TRIT1, TRPV2, TRUB2, TSC22D3, TSFM, TSPO, TSPYL4, TTK, TUBA4A, TUBA4B, TUBB, TXN, TXNDC17, TXNDC5, TXNIP, TXNRD1, TYMS, U2AF1, UBA7, UBASH3A, UBE2C, UBE2L3, UHRF1, UMPS, UNG, UQCC2, UQCRFS1, UQCRH, UROD, USP14, USP3, UTP14A, UTP4, VDAC1, VDR, VEZF1, WDHD1, WDR3, WDR4, WDR46, WNT10B, WSB2, XCL2, XPOT, YIF1A, YWHAH, ZBED2, ZBP1, ZBTB25, ZBTB4, ZDHHC11, ZFP36, ZFP36L1, ZFP36L2, ZMPSTE24, ZNF165, ZNF232, ZNF239, ZNF267, ZNF394, ZNF550, ZNF573, ZNF587, ZNF593, ZNF607, ZNF91, ZNRD2, ZWINT
Column: 1471-2164-9-225-S4.xls-f_s_1b_HCL-Unnamed_0
Caption: Agilent microarrays that target 18,**4**  Additional file 4Complete list of the 1463 significant genes in T-cell activation of CD4+ cells in three independent biological experiments, E7–E9. Color denotes degree of differential expression compared to 0 hour (saturated red = 3-fold upregulation, saturated green = 3-fold down-regulation, black = unchanged, gray = no data available)  Click here for file

Paper: PMC2396644
